Paper: PMC13655300
Gene lists read by software from the paper's tables and supplementary files (Rummagene). Names were converted to human gene symbols, whatever the organism studied; row order is not kept.

Column: CNS-32-e71203-s001.docx-0-Gene
Genes (15): ANO3, TOR1A, TUBB4A, GCH1, KCNMA1, SCN8A, KMT2B, ATP1A3, TAF1, ADCY5, CIZ1, VPS16, SGCE, PRRT2, TMEM151A

Column: CNS-32-e71203-s003.docx-0-Gene
Genes (10): CFAP43, SCN4A, CCDC88C, GBA1, VPS13A, TBP, SERPINI1, PRKN, FIG4, PINK1
